Paper: PMC12708154
Gene lists read by software from the paper's tables and supplementary files (Rummagene). Names were converted to human gene symbols, whatever the organism studied; row order is not kept.

Column: medi-104-e46687.nxml-Table_1-Gene
Genes (23): APOE, ARL4D, ASPSCR1, CD83, DNPH1, FKBP1B, HEXIM1, HEXIM2, HJV, KCNAB2, LGALS3, LXN, MAPRE2, MMAB, NUDT5, OGN, PCDH1, PTK7, RARRES1, RPE, TMEM25, TNFAIP3, TRIM40

Column: medi-104-e46687.nxml-Table_2-Gene; medi-104-e46687.nxml-Table_2-gene_id_Ensembl
Genes (36): ACADSB, ANXA2, ASPN, BCHE, CCS, CFB, CFD, CFHR4, COL2A1, CTSB, DLK1, DNER, DNPH1, ENTPD5, FGFBP3, FKBP1B, GLO1, HEXIM1, HJV, LBP, LPO, MATN3, MLN, MMP10, MMP12, MMP7, NTRK3, NUDT2, OGN, PAM, PTK7, TCL1A, TGFBI, TRDMT1, TXNDC15, VIT
